Paper: PMC5922449
Gene lists read by software from the paper's tables and supplementary files (Rummagene). Names were converted to human gene symbols, whatever the organism studied; row order is not kept.

Column: v1.xml-Table_4-Scale
Genes (7): INS, KLHL27, PSD, ENO2, PDC, NMS, ENG
